Source: Rummagene, which extracts columns of genes from supplementary tables. Genes are given as human symbols even where the study used another organism, and not in the table's order.

Genes (17): BACH2 EIF6 FN1 FNDC3B FOXM1 MMP2 NEK6 NUP214 PRKCI PSD3 RAPGEF5 RASSF2 SLC26A7 SMURF2 UBR1 UGGT2 ZFR
Column: fendo-11-555243.nxml--Host_gene
Caption: either upregulated or downregulated in PTC tissues compared with matched adjacent normal tissues ( **Table 1**)  Dysregulated circRNAs and their biological function in PTCRASSF2FNDC3BFOXM1FN1MMP2BACH2RAPGEF5UGGT2EIF6ZFRSMURF2NUP214PSD3UBR1PRKCI–NEK6SLC26A7

Paper: PMC7859613
